Paper: PMC6594327
Gene lists read by software from the paper's tables and supplementary files (Rummagene). Names were converted to human gene symbols, whatever the organism studied; row order is not kept.

Column: BMRI2019-7267816.nxml--Gene_symbol
Caption: Compared to normal controls, a total of 2627 DEmRNAs (1194 upregulated and 14**3**)  Top 10 up- and downregulated DEmRNAs between patients with VS and normal controlsLARP6PRICKLE1RAI2G0S2AQP1MEOX1FOXP2SOBPSLC6A9TACR1BTKNLGN4XZMAT3ATF7IP2P2RY12MR1CHD7CHPFSLC15A3SLC46A3
Genes (20): AQP1, ATF7IP2, BTK, CHD7, CHPF, FOXP2, G0S2, LARP6, MEOX1, MR1, NLGN4X, P2RY12, PRICKLE1, RAI2, SLC15A3, SLC46A3, SLC6A9, SOBP, TACR1, ZMAT3
